Paper: PMC5299100
Source: Rummagene, which extracts columns of genes from supplementary tables. Genes are given as human symbols even where the study used another organism, and not in the table's order.

Column: v1.xml-Table_1-Symbol
Genes (5): BGLAP COL1A1 GAPDH IBSP RUNX2
